Gene lists read by software from the paper's tables and supplementary files (Rummagene). Names were converted to human gene symbols, whatever the organism studied; row order is not kept.

Genes (6): ANPEP CD68 GFAP IGFBP5 PECAM1 SLC6A1
Column: 12974_2025_Article_3437.nxml-Table_1-Antigen

Paper: PMC12008922
